Paper: PMC11455871
Gene lists read by software from the paper's tables and supplementary files (Rummagene). Names were converted to human gene symbols, whatever the organism studied; row order is not kept.

Column: 41698_2024_680_MOESM1_ESM.pdf-3-Gene
Genes (26): ADCY9, AHSA1, AP2M1, CCT6A, CCT8, CWC25, EPN1, FAF2, GAPDH, GSK3A, HNRNPF, KDF1, MED26, MTUS1, PPFIBP1, RAD23B, RCOR1, RUNDC1, SERBP1, STK24, TBCC, TCP1, TMEM250, USP4, ZMYM6, ZNF91
